Paper: PMC5663466
Source: Rummagene, which extracts columns of genes from supplementary tables. Genes are given as human symbols even where the study used another organism, and not in the table's order.

Column: v1.xml-Table_1-Chemoproteomics_titration_experiments
Genes (14): ACVR1B AURKA AURKB LIMK1 PRKD1 PRKD2 PRKD3 PTK6 RIPK1 RIPK2 SIK2 SLK STK10 TGFBR1
